Paper: PMC12893027
Gene lists read by software from the paper's tables and supplementary files (Rummagene). Names were converted to human gene symbols, whatever the organism studied; row order is not kept.

Column: AGE-57-0.nxml-TABLE_3-Identified_gene; AGE-57-0.nxml-TABLE_4-Gene_name
Genes (5): CSNK1A1, TMEM132C, DCHS2, CSMD1, IMPG1
